Paper: PMC3618606
Gene lists read by software from the paper's tables and supplementary files (Rummagene). Names were converted to human gene symbols, whatever the organism studied; row order is not kept.

Column: v1.xml-Table_1-Gene_Name
Genes (43): A1BG, A2M, AFM, ALB, ANXA2, APOA1, APOH, ARHGDIB, ATRN, C1QB, C1R, C1S, C3, C4BPA, C6, C7, C9, CFB, CFH, CFI, CLEC3B, CP, CPN2, CRTAC1, F2, FGB, FGG, FN1, GC, GSN, HPX, ITIH1, ITIH4, KNG1, LUM, PCOLCE, PGLYRP2, PON1, SERPINA1, SERPINC1, SERPIND1, SERPING1, TALDO1

Column: v1.xml-Table_2-Gene_Name
Genes (41): A1BG, A2M, ACP1, ACTB, AFM, AMBP, ANXA2, ANXA4, APOA1, APOA4, APOD, C1QC, C1S, C3, C4A, C9, CFH, CFHR1, CLU, CP, CRTAC1, FGG, FN1, GNS, GPLD1, GPX3, GSN, HPX, IGFALS, ITIH1, ITIH4, KLKB1, KNG1, PEBP1, PLD3, RGN, SELENBP1, SERPINA3, SERPINC1, SERPINF1, VTN
